Gene lists read by software from the paper's tables and supplementary files (Rummagene). Names were converted to human gene symbols, whatever the organism studied; row order is not kept.

Genes (8): IGF1, CD47, EPCAM, CD44, EGFR, ERBB2, DLL4, IL3RA
Column: CAM4-12-18960.nxml--Target
Caption: mAbs have been approved by FDA for the treatment of cancers such as Rituximab (anti‐CD**2**)  Functionalized mAbs against CSCsEGFRCD44HER2CD123EPCAM5T4EpCAMCD123 CD3CD47Notch 1DLL4–IGF

Paper: PMC10557910
